Paper: PMC4171053
Gene lists read by software from the paper's tables and supplementary files (Rummagene). Names were converted to human gene symbols, whatever the organism studied; row order is not kept.

Column: v1.xml-Table_II-Nearest_gene
Genes (8): NOTCH4, GPR65, KCNK10, ARMC9, HLA-DRA, TSN, BTNL2, CREB1
